Paper: PMC12015546
Gene lists read by software from the paper's tables and supplementary files (Rummagene). Names were converted to human gene symbols, whatever the organism studied; row order is not kept.

Column: 41419_2025_7561_MOESM1_ESM.pdf-0-RT-qPCR
Genes (15): GPX4, STING1, SLC7A11, PRDX3, HK2, SOD1, GCLC, G6PD, CXCL10, LDHA, PKM, BRD9, PYGL, CCL5, GAPDH
